Source: Rummagene, which extracts columns of genes from supplementary tables. Genes are given as human symbols even where the study used another organism, and not in the table's order.

Genes (2134): AAMDC, AARS1, ABCA4, ABCB6, ABCB8, ABHD11, ABHD12, ABHD14A, ABHD4, ABHD8, ABTB1, ACAP3, ACCS, ACOT7, ACOT8, ACOT9, ACP2, ACSF3, ACTG2, ACTMAP, ACTR1A, ACTR3B, ACTR5, ADAMTSL5, ADAT3, ADCK1, ADCK2, ADORA2A, ADPRHL1, ADPRS, ADRA1D, ADRM1, AEN, AGA, AGAP3, AGFG2, AGPAT2, AGRP, AGTRAP, AIFM2, AIMP2, AIP, AK1, AK2, AK6, AKIP1, AKR1C1, AKR1C2, AKR1C3, AKR7A2, AKT1S1, ALDH16A1, ALG1, ALG13, ALG14, ALG3, ALG5, ALG8, ALKBH2, ALKBH3, ALKBH4, ALKBH5, ALKBH6, ALKBH7, ALPI, AMDHD2, AMZ2, ANAPC11, ANAPC15, ANAPC16, ANAPC2, ANGPTL8, ANKHD1, ANKHD1-EIF4EBP3, ANKMY1, ANKRD39, ANKRD9, ANO10, ANTKMT, ANXA9, AOPEP, AP1B1, AP1M1, AP1S1, AP2A1, AP2M1, AP2S1, AP3S1, AP4B1, AP5S1, APBA3, APEH, APEX2, APOL2, APOO, APRT, APTX, AQP8, ARAF, ARF5, ARFGAP2, ARFRP1, ARG2, ARHGDIA, ARID5A, ARL3, ARL6IP4, ARL8A, ARMC12, ARMC6, ARMC7, ARMH1, ARRDC1, ARSG, ARSL, ARVCF, ASAP3, ASCC2, ASIP, ASPRV1, ASPSCR1, ATAD3A, ATG10, ATG101, ATG12, ATG4D, ATG9A, ATOSB, ATOX1, ATP23, ATP5F1A, ATP5F1B, ATP5F1C, ATP5F1D, ATP5F1E, ATP5IF1, ATP5MC1, ATP5MC3, ATP5ME, ATP5MF, ATP5MG, ATP5MJ, ATP5MK, ATP5PB, ATP5PD, ATP5PF, ATP5PO, ATP6AP1, ATP6V0A1, ATP6V0B, ATP6V0D1, ATP6V0E1, ATP6V1D, ATP6V1E1, ATP6V1G1, ATPSCKMT, ATRAID, AUP1, AURKAIP1, AVEN, AXIN1, B3GALT6, B3GAT3, B4GALT7, B4GAT1, BABAM1, BABAM2, BAD, BAG1, BAIAP2L1, BANF1, BAP1, BARX1, BBLN, BCAN, BCAP29, BCAP31, BCAT2, BCL2L1, BCL7B, BCL7C, BET1, BEX5, BID, BIN1, BLOC1S1, BLOC1S2, BNIP1, BOLA3, BORCS5, BORCS6, BORCS8, BPGM, BRAT1, BRD7, BRF1, BRI3, BRMS1, BSN, BTBD16, BTBD6, BTNL3, BUD23, BUD31, C11orf24, C11orf68, C12orf43, C12orf57, C12orf60, C15orf61, C15orf62, C16orf86, C17orf114, C17orf58, C17orf67, C19orf25, C19orf53, C19orf73, C19orf81, C1GALT1C1, C1orf105, C1orf122, C1orf174, C1orf50, C1orf53, C1orf56, C2CD2L, C2orf76, C3orf18, C3orf62, C6orf136, C6orf89, C9orf43, C9orf78, CA11, CACFD1, CALCA, CALML6, CALR, CAMK2A, CAMK2N1, CAMK2N2, CAMSAP3, CAMTA1, CAPNS1, CAPZB, CARD19, CARHSP1, CARS1, CARS2, CASP6, CASTOR1, CATIP, CATSPERG, CBLC, CBLN1, CBR3, CC2D1A, CC2D1B, CCDC106, CCDC107, CCDC124, CCDC13, CCDC134, CCDC159, CCDC22, CCDC24, CCDC51, CCDC57, CCDC71, CCDC73, CCDC85B, CCDC92, CCER2, CCL25, CCM2, CCNH, CCNO, CCNP, CCNQ, CD151, CD2BP2, CD99, CD99L2, CDC16, CDC34, CDC37, CDH15, CDHR3, CDIP1, CDIPT, CDK10, CDK11B, CDK18, CDK2AP2, CDK5, CDK5RAP3, CDK9, CDS2, CEBPA, CEBPB, CEBPD, CEBPG, CENPB, CENPS, CENPX, CETN2, CFAP410, CFDP1, CGA, CGRRF1, CHAC1, CHADL, CHCHD1, CHCHD10, CHCHD2, CHCHD3, CHCHD4, CHCHD5, CHCHD6, CHID1, CHLSN, CHMP1A, CHMP2A, CHMP4A, CHMP6, CHPF, CHRD, CHRDL2, CHRNB4, CHST13, CIAO2B, CIAO3, CIAPIN1, CIART, CIB1, CIDEC, CIMAP1B, CIMIP2A, CIMIP2B, CINP, CIRBP, CISD1, CISD2, CISD3, CITED1, CITED4, CLDN15, CLDN3, CLDN9, CLDND2, CLEC16A, CLN3, CLPP, CLPTM1, CLPTM1L, CLTB, CLTCL1, CLUH, CLVS1, CMC1, CMC2, CNFN, CNIH3, CNNM2, CNPPD1, CNPY2, CNPY3, COA3, COA4, COA5, COA8, COASY, COG4, COG7, COL26A1, COL9A3, COMMD1, COMMD3, COMMD4, COMMD9, COMT, COMTD1, COPE, COPRS, COPS6, COPS7A, COPS9, COQ2, COQ3, COQ4, COQ7, COQ8A, COQ8B, COQ9, CORO1B, COX14, COX16, COX17, COX4I1, COX4I2, COX5A, COX5B, COX6A1, COX6B1, COX7A2, COX7A2L, COX7B, COX7C, COX8A, COXFA4, CPLANE2, CPLX1, CPTP, CRB3, CREB3, CRELD1, CRELD2, CRIP3, CRIPT, CRLS1, CRYBB3, CSRP2, CST3, CSTA, CSTB, CTBP1, CTDP1, CTDSP1, CTIF, CTNNBIP1, CTNNBL1, CTNS, CTSA, CTSD, CTSH, CTSZ, CTU2, CUEDC2, CUTA, CWC15, CXXC5, CYB561D2, CYBC1, CYCS, CYP17A1, CYP21A2, CYSRT1, CYSTM1, CZIB, D2HGDH, DAD1, DAGLB, DAP, DAPK2, DBI, DBNDD1, DBNL, DBP, DCAF8, DCAKD, DCC, DCP1B, DCPS, DCTN3, DDA1, DDB2, DDIT3, DDRGK1, DDTL, DDX19A, DDX19B, DDX28, DDX41, DDX49, DDX56, DEF8, DENND10, DENND1A, DESI1, DFFA, DGCR6, DHDDS, DHPS, DHRS11, DHRS2, DHRS7, DHRS7B, DHRSX, DISP2, DMAC1, DMAP1, DNAAF8, DNAJA1, DNAJB1, DNAJB11, DNAJB12, DNAJB2, DNAJC1, DNAJC15, DNAJC17, DNAJC30, DNAJC4, DNAJC8, DNALI1, DNASE1L2, DNASE2, DNPEP, DNPH1, DOHH, DOK4, DOLK, DOLPP1, DPH3, DPM1, DPM3, DPP3, DPP7, DPP9, DPY30, DRAP1, DRC1, DRC12, DRC4, DRC8, DRG2, DRGX, DUS1L, DUS2, DUS3L, DUS4L, DUSP23, DUT, DVL1, DYRK4, E4F1, EARS2, EBNA1BP2, EBP, ECE2, ECI1, ECSIT, EDEM2, EDF1, EEF1AKMT1, EEF2KMT, EEFSEC, EEPD1, EFCAB12, EFHD2, EGFL7, EGLN2, EHD1, EIF1, EIF1AY, EIF2B2, EIF2B3, EIF3I, EIF3K, EIF4EBP1, EIF4EBP3, EIF5AL1, ELMOD2, ELMOD3, ELOB, ELOF1, ELP6, EMC1, EMC10, EMC3, EMC4, EMC7, EMC8, EMC9, EMD, EML3, ENDOV, ENHO, ENKD1, ENO1, EOLA1, EOLA2, EPHB4, EPN1, EPOP, EPS8L2, ERAL1, ERCC5, ERI3, ERICH2, ERMARD, ERP29, ERP44, ESPNL, ESRRA, ETF1, ETFB, ETV2, EXD3, EXOC3, EXOC4, EXOSC10, EXOSC6, F11R, FAAP100, FAAP20, FADS3, FAF1, FAHD2B, FAM162A, FAM174A, FAM174C, FAM177B, FAM186A, FAM229A, FAM229B, FAM234A, FAM32A, FAM3A, FAM50A, FAM53A, FAM78B, FAM89B, FARS2, FASTK, FASTKD1, FASTKD4, FAU, FBXL15, FBXL8, FBXO16, FBXO2, FBXO22, FBXO24, FBXO27, FBXO4, FBXO44, FBXO6, FBXW4, FBXW5, FCRLB, FCSK, FDFT1, FDPS, FDX2, FDXR, FHIT, FIBP, FIS1, FKBP2, FKBP3, FKBP8, FLOT2, FLYWCH1, FLYWCH2, FMC1, FN3K, FN3KRP, FPGS, FRAT1, FRG1, FST, FTH1, FTL, FZR1, GAA, GABARAPL2, GAK, GALE, GALK1, GAPDH, GAS2L1, GATC, GATD3, GBP2, GDI1, GDPGP1, GEMIN6, GET1, GET3, GFAP, GFER, GGT7, GHDC, GIPC1, GKAP1, GLA, GLB1, GLB1L, GLE1, GLRX2, GLT8D1, GM2A, GMPPA, GMPPB, GMPR2, GNAL, GNB1, GNB2, GNB5, GNG5, GNG7, GON7, GPAT4, GPATCH3, GPHRA, GPHRB, GPI, GPKOW, GPN2, GPR108, GPR137, GPR150, GPR157, GPR62, GPS1, GPX1, GPX3, GPX4, GREP1, GRIN2C, GRN, GSS, GSTA4, GSTM4, GTF2A2, GTF2B, GTF2E2, GTF2H5, GTF3A, GTPBP6, GUCA2B, GUK1, GYG2, H1-10, H1-2, H2AC11, H2AC6, H2AC8, H2AJ, H2BC11, H2BC12, H2BC15, H2BC21, H2BC4, H2BC5, H3-3B, H3C10, H3C8, H4C11, H4C14, H4C9, HACL2, HARS1, HBA1, HBA2, HCCS, HCFC1R1, HDAC8, HDDC3, HDHD3, HDHD5, HDLBP, HEATR3, HEBP2, HECTD3, HEMK1, HEMK2, HES6, HEXA, HEXB, HEXD, HEXIM2, HIGD1B, HIGD2A, HINT1, HINT2, HIRIP3, HMBS, HMCES, HMG20B, HMGB3, HMGN3, HMOX2, HNRNPAB, HPCAL1, HPF1, HPRT1, HPS1, HPS6, HRAS, HRCT1, HS1BP3, HSBP1, HSBP1L1, HSCB, HSD11B1L, HSD17B1, HSD17B14, HSD17B3, HSD17B7, HSD3B7, HSF4, HSP90B1, HSPA4, HSPA5, HSPB9, HSPE1, HTATIP2, HTT, HUS1, HYAL3, HYI, IAH1, IBA57, IDH3B, IDH3G, IDUA, IER3IP1, IFFO1, IFI27L1, IFI27L2, IFI35, IFITM2, IFITM3, IFRD2, IFT22, IFT25, IFT27, IFT38, IFT43, IFTAP, IGFLR1, IGSF22, IGSF8, IK, IL10RB, IL11RA, IL17D, IL17RE, IL20RB, IL32, IMMP1L, IMP3, IMP4, IMPA2, INCA1, ING2, ING4, INKA1, INO80B, INO80C, INO80E, INTS1, INTS11, INTS15, INTS5, IPO13, IQSEC1, IRF7, ISCA2, ISCU, ISOC2, ITGB1BP2, ITLN2, ITPK1, JAGN1, JMJD8, JOSD2, JUND, KARS1, KAT14, KAT8, KATNAL2, KATNB1, KBTBD3, KCNC2, KCNE2, KCTD13, KDELR2, KEAP1, KGD4, KIAA2013, KIF22, KIF25, KIF9, KISS1, KLF16, KLHDC4, KLHDC9, KLHL21, KLHL25, KLK2, KRABD1, KRT10, KRT18, KRT8, KRT85, KRTAP5-10, KYAT1, L3MBTL2, LAGE3, LAMTOR1, LAMTOR4, LAMTOR5, LANCL2, LAS1L, LBX2, LCN12, LDHC, LENG1, LENG9, LEO1, LETM1, LGALS1, LGALS4, LGI4, LHX3, LIAS, LIN37, LIN7B, LMAN2, LMF1, LMF2, LMNTD2, LOC102723996, LOC102724023, LOC730098, LONP1, LRFN2, LRFN3, LRMDA, LRP2BP, LRPAP1, LRRC20, LRRC23, LRRC27, LRRC45, LRRC46, LRRC47, LRRC73, LRSAM1, LRWD1, LSM10, LSM3, LSM5, LSMEM1, LSR, LSS, LTBR, LY6G5C, LYNX1, LYPLA2, LYPLAL1, LYRM9, LYSMD2, LZIC, MAB21L4, MAD1L1, MAD2L2, MADCAM1, MAGIX, MALSU1, MAN1B1, MANEAL, MANF, MAP1LC3A, MAP2K2, MAP2K3, MAP2K5, MAP2K7, MAP3K11, MAP6D1, MAPK8IP1, MAPKAPK3, MARCHF2, MAST1, MBD3, MBLAC1, MCAT, MCHR1, MCOLN1, MCRIP2, MCTS1, MCUR1, MDH1, MDH2, MEA1, MECR, MED16, MED18, MED19, MED29, MED7, MED8, MED9, MEN1, MEPCE, MESP1, METRN, METTL22, METTL23, METTL25B, METTL26, METTL27, METTL2A, MFSD12, MFSD2B, MGAT1, MGAT4B, MGST3, MIB2, MICOS10, MICOS13, MIEF2, MIEN1, MIF4GD, MIGA2, MIIP, MINDY1, MISP3, MIX23, MKNK2, MLEC, MLF2, MLLT1, MLPH, MLST8, MMAB, MMP15, MMP24OS, MOB2, MOGAT3, MON1A, MON1B, MORN1, MORN2, MORN4, MOSPD1, MOSPD3, MOV10, MPG, MPI, MPND, MPST, MPV17L2, MPZ, MRFAP1, MRFAP1L2, MRM1, MROH2B, MROH6, MROH7, MRPL1, MRPL12, MRPL14, MRPL2, MRPL20, MRPL21, MRPL22, MRPL23, MRPL27, MRPL28, MRPL32, MRPL36, MRPL37, MRPL38, MRPL4, MRPL40, MRPL41, MRPL43, MRPL47, MRPL48, MRPL51, MRPL52, MRPL54, MRPL57, MRPL58, MRPS11, MRPS12, MRPS15, MRPS16, MRPS17, MRPS18A, MRPS18B, MRPS18C, MRPS2, MRPS24, MRPS25, MRPS26, MRPS30, MRPS33, MRPS34, MRPS5, MRPS6, MRPS7, MRPS9, MRS2, MSRB2, MSX1, MT3, MTFP1, MTFR1L, MTG2, MTHFR, MTHFSD, MTIF3, MTLN, MTMR14, MTRES1, MUL1, MVB12A, MVD, MVK, MVP, MXD4, MYBPC1, MYBPH, MYDGF, MYG1, MYL12A, MYL12B, MYL5, MYL6, MYMX, MYOM1, NAA10, NAA20, NAA38, NAA60, NAA80, NADSYN1, NAGPA, NANS, NARF, NAT16, NBAS, NCAN, NCKIPSD, NCLN, NDUFA1, NDUFA10, NDUFA11, NDUFA12, NDUFA13, NDUFA2, NDUFA3, NDUFA6, NDUFA7, NDUFA8, NDUFA9, NDUFAB1, NDUFAF3, NDUFAF4, NDUFAF5, NDUFAF8, NDUFB1, NDUFB10, NDUFB11, NDUFB2, NDUFB3, NDUFB4, NDUFB5, NDUFB6, NDUFB7, NDUFB8, NDUFC1, NDUFC2, NDUFS2, NDUFS3, NDUFS4, NDUFS5, NDUFS6, NDUFS7, NDUFS8, NDUFV1, NDUFV2, NDUFV3, NECAB3, NEDD4L, NEDD8, NEIL1, NENF, NFKBIB, NFYC, NHERF1, NICN1, NINJ1, NINJ2, NIT1, NKAP, NME3, NME4, NMNAT3, NMRAL1, NMT1, NOC2L, NOC4L, NOL3, NOL9, NOMO1, NOP10, NOP14, NOPCHAP1, NOX1, NOXA1, NPC2, NPIPA5, NPIPB15, NPM2, NPRL2, NPRL3, NQO2, NR1H2, NR1H3, NR2F6, NRDC, NRG2, NRL, NRTN, NRXN2, NSDHL, NSFL1C, NSMCE1, NSMCE4A, NSMF, NSUN4, NT5M, NTHL1, NTMT1, NTN5, NUB1, NUBP2, NUCB1, NUCB2, NUDC, NUDCD3, NUDT14, NUDT16L1, NUDT18, NUDT19, NUDT22, NUDT5, NUDT8, NUDT9, NUPR1, OARD1, OAZ1, OAZ2, OAZ3, ODAD3, OGFOD3, OGFR, OGG1, OPTN, OR7D2, ORAI1, ORC5, ORMDL2, OSCP1, OSER1, OSGEP, OST4, OTULIN, OXA1L, OXCT2, OXLD1, P2RX6, P2RY2, P4HA1, P4HB, P4HTM, PAAF1, PAF1, PAGR1, PAM16, PANX2, PAQR7, PARD6A, PARK7, PARL, PARP12, PARS2, PARVB, PAXX, PBXIP1, PCGF1, PCOLCE2, PCSK4, PCSK9, PCYT2, PDAP1, PDCD6, PDE6D, PDF, PDHA1, PDHB, PDIA3, PDIA4, PDXK, PDZD11, PEF1, PELI3, PELO, PERM1, PET100, PEX16, PEX39, PEX6, PFKL, PFN4, PGAM5, PGAP6, PGD, PGLS, PGP, PGPEP1, PHAX, PHB1, PHB2, PHKA2, PHKG1, PHKG2, PHLDB3, PI4K2A, PICK1, PIERCE1, PIGBOS1, PIGH, PIGQ, PIGT, PIN1, PIN4, PINX1, PIR, PITHD1, PITPNC1, PJVK, PKIG, PLA2G1B, PLA2G4C, PLAAT2, PLAAT3, PLCD1, PLCXD2, PLD3, PLEKHF1, PLGRKT, PLK5, PLLP, PLOD1, PLOD3, PLPPR2, PLRG1, PMM1, PMPCA, PNKD, PNKP, PNMA6A, PNMT, PNPLA6, POLB, POLD2, POLD4, POLE4, POLR1E, POLR2C, POLR2E, POLR2I, POLR2J, POLR2L, POLR3G, POLR3H, POLR3K, POLRMT, POMGNT1, POMGNT2, POMP, POMT1, POP4, POP5, POP7, PPA2, PPDPF, PPFIA3, PPIB, PPIC, PPIE, PPIF, PPIL3, PPP1CA, PPP1R11, PPP1R27, PPP1R3E, PPP1R3F, PPP1R7, PPP2R2D, PPP2R5B, PPP4C, PPP6R2, PRADC1, PRAF2, PRDM7, PRDX1, PRDX2, PRDX4, PRDX5, PRELID1, PRH2, PRKAB1, PRKAR1B, PRKCSH, PRMT7, PROK1, PRPSAP1, PRPSAP2, PRR13, PRR22, PRR5, PRRT4, PRSS3, PRSS36, PSD, PSEN2, PSENEN, PSKH1, PSMA1, PSMA2, PSMA3, PSMA4, PSMA5, PSMA7, PSMB1, PSMB2, PSMB3, PSMB5, PSMB7, PSMC2, PSMC3, PSMC4, PSMC5, PSMD13, PSMD14, PSMD3, PSMD7, PSMD8, PSMD9, PSME1, PSME2, PSME3IP1, PSMF1, PSMG1, PSMG3, PSPN, PSTK, PTCD1, PTH2R, PTP4A2, PTPA, PTPMT1, PTPN18, PTPRH, PTRHD1, PUSL1, PVR, PWWP3A, PXMP4, PYM1, PYURF, R3HCC1, RAB11B, RAB11FIP3, RAB13, RAB32, RAB37, RAB3A, RAB3C, RAB40B, RAB40C, RAB4A, RAB4B, RAB5C, RAB5IF, RABAC1, RABEP2, RABEPK, RABGEF1, RABGGTA, RAC3, RAD51AP2, RAMP1, RAPSN, RARA, RASSF7, RBFA, RBM15, RBP7, RBPMS2, RCC1L, RCN1, RDH12, RDH13, RECQL5, REEP5, RER1, RETREG2, RETREG3, REX1BD, REXO2, RFNG, RGS12, RGS14, RHBDD2, RHBDD3, RHBDL1, RHCG, RHEB, RHOC, RHOD, RHOG, RHOT2, RILP, RING1, RIOX1, RITA1, RMND5B, RNASEH1, RNASEH2C, RNASEK, RNF113A, RNF121, RNF126, RNF14, RNF181, RNF208, RNF215, RNF25, RNF32, RNF5, RNF7, RNH1, RNPEP, RNPEPL1, ROGDI, ROM1, ROMO1, RPA2, RPA3, RPF1, RPH3AL, RPL26L1, RPL36AL, RPL3L, RPN1, RPP25L, RPP38, RPS26, RPS27L, RPS4Y1, RPS6KB2, RPS6KL1, RPUSD1, RPUSD2, RPUSD3, RRAGC, RRAGD, RRAS, RRBP1, RRP8, RSAD1, RTBDN, RTCA, RTCB, RTL8A, RTL8C, RTN2, RTN3, RTN4IP1, RTN4R, RTN4RL2, RWDD1, RWDD3, S100A16, SAMM50, SAP18, SARS1, SARS2, SART1, SAT1, SCAND1, SCAP, SCG5, SCGN, SCNN1D, SCRN2, SCT, SCYL1, SDF2L1, SDF4, SDHAF2, SDHAF4, SDSL, SEC11C, SEC13, SEC61A1, SEC61B, SELENOF, SELENOH, SELENOK, SELENOS, SEM1, SEMA3B, SERF2, SERGEF, SERINC2, SERP1, SERPINA12, SERPINA9, SERPINB6, SESN2, SETMAR, SF3B5, SFXN4, SGF29, SGTA, SH3BGRL3, SHB, SHC2, SHISA5, SHPK, SHROOM1, SIAH1, SIGIRR, SIL1, SIPA1, SIRT2, SIRT4, SIVA1, SKP1, SLAMF9, SLC11A1, SLC19A1, SLC22A31, SLC25A1, SLC25A10, SLC25A14, SLC25A22, SLC25A26, SLC25A28, SLC25A3, SLC25A33, SLC25A39, SLC25A41, SLC25A45, SLC25A5, SLC25A53, SLC27A3, SLC27A4, SLC29A3, SLC2A11, SLC2A4, SLC2A4RG, SLC2A8, SLC35A4, SLC35B1, SLC35F6, SLC35H1, SLC38A10, SLC38A6, SLC38A7, SLC39A3, SLC3A2, SLC43A3, SLC46A1, SLC48A1, SLC51B, SLC5A11, SLC5A2, SLC66A1, SLC67A1, SLC68A1, SLC7A14, SLIRP, SLX9, SMARCD2, SMCO4, SMDT1, SMIM1, SMIM10L1, SMIM12, SMIM20, SMIM26, SMIM29, SMIM30, SMIM7, SMPX, SMUG1, SNAP29, SNAPC2, SNAPC5, SNCG, SNF8, SNRNP25, SNRNP35, SNTA1, SNX11, SNX21, SNX24, SPACA9, SPAG16, SPAG4, SPATA2L, SPATA33, SPATA7, SPCS1, SPCS2, SPDYE3, SPECC1L, SPG7, SPIDR, SPMIP6, SPPL2B, SPR, SPTBN4, SQOR, SRA1, SRCIN1, SRD5A3, SREBF1, SRM, SRP14, SRP19, SRP68, SRPRB, SS18L2, SSBP1, SSBP3, SSC4D, SSR4, SSU72, ST3GAL2, ST3GAL3, ST3GAL4, STAP2, STEEP1, STIMATE-MUSTN1, STK11, STKLD1, STMP1, STN1, STOML1, STON2, STUB1, STX10, STX4, STX5, STYXL1, SUCLG1, SULT2B1, SUMF1, SUMF2, SUMO1, SUPT4H1, SUPV3L1, SURF1, SUSD3, SUV39H1, SVIP, SWI5, SWSAP1, SYCE2, SYCE3, SYF2, SYN2, SYNE4, SYT12, SZRD1, TACO1, TADA3, TAF10, TAF12, TAF13, TAF6L, TAF7L, TAFA4, TAFAZZIN, TALDO1, TANGO2, TARS2, TARS3, TBC1D10A, TBC1D17, TBC1D24, TBCA, TBCD, TBL3, TBX10, TBX6, TCAP, TCEA2, TCEAL4, TCF15, TCF25, TCFL5, TCTA, TCTN1, TCTN3, TDP2, TDRD10, TDRD3, TECPR1, TECR, TEDC1, TEF, TEKT5, TELO2, TEX264, TFDP2, TGM3, THAP3, THAP4, THAP7, THAP8, THNSL2, THOP1, THYN1, TIMM10, TIMM13, TIMM17A, TIMM17B, TIMM21, TIMM23, TIMM29, TIMM44, TIMM8A, TIMM8B, TLE2, TLE5, TLE6, TMA7, TMBIM1, TMBIM4, TMCO4, TMED1, TMED9, TMEM11, TMEM115, TMEM116, TMEM120A, TMEM126A, TMEM126B, TMEM129, TMEM134, TMEM138, TMEM141, TMEM150A, TMEM150B, TMEM160, TMEM161A, TMEM177, TMEM179B, TMEM186, TMEM187, TMEM203, TMEM208, TMEM218, TMEM219, TMEM221, TMEM222, TMEM223, TMEM225B, TMEM238, TMEM259, TMEM270, TMEM37, TMEM38A, TMEM39B, TMEM40, TMEM41A, TMEM41B, TMEM42, TMEM45B, TMEM50A, TMEM50B, TMEM52, TMEM54, TMEM60, TMEM62, TMEM63B, TMEM74, TMEM97, TMEM9B, TMPRSS5, TMUB1, TMUB2, TMX2, TNFRSF12A, TNFRSF14, TNIP1, TNIP2, TNK2, TNNC2, TOE1, TOM1, TOR1AIP2, TOR2A, TP53I13, TP53I3, TPBGL, TPGS1, TPI1, TPRA1, TRADD, TRAF4, TRAPPC12, TRAPPC14, TRAPPC2L, TRAPPC3, TRAPPC5, TRAPPC6A, TRIAP1, TRIM15, TRIM41, TRIM7, TRIM74, TRIM8, TRIP6, TRIR, TRMT10C, TRNAU1AP, TRPM1, TRPM4, TRPT1, TRUB2, TSC2, TSC22D4, TSFM, TSLIG1, TSLIG3A, TSLIG3C, TSNAXIP1, TSPAN1, TSPAN17, TSPAN33, TSPAN4, TSPAN8, TSPO, TSR2, TSR3, TSSC4, TSTD1, TTC1, TTC12, TTC23, TTC32, TTC7A, TUBA4A, TUBA4B, TUBB2A, TUBB4B, TUBGCP2, TUFM, TUT1, TWF2, TXLNA, TXN, TXN2, TXNDC12, TXNDC17, TXNL1, TXNL4A, TXNL4B, TXNRD2, U2AF1L4, UBAC1, UBAC2, UBALD1, UBC, UBE2B, UBE2D4, UBE2F, UBE2J2, UBL4A, UBL5, UBL7, UBQLNL, UBTD1, UBXN6, UCHL3, UCK1, UCN, UFD1, UFSP1, UGT1A8, ULK4, UNC45A, UPK3B, UPK3BL1, UPP1, UQCC1, UQCC2, UQCC3, UQCC4, UQCC5, UQCR10, UQCR11, UQCRC1, UQCRFS1, UQCRH, UQCRHL, UQCRQ, URGCP, UROD, UROS, USE1, USF2, USP20, USP5, UXT, VAC14, VAMP5, VAMP8, VAPA, VAPB, VARS2, VASN, VCF2, VDAC1, VDAC3, VMA12, VMAC, VPREB3, VPS18, VPS25, VPS37D, VPS4A, VPS51, VPS9D1, VRK3, VWA1, VWCE, WBP2, WDR13, WDR18, WDR24, WDR25, WDR41, WDR45, WDR55, WDR74, WDR83, WDR83OS, WFIKKN1, WFS1, WIPI2, WRAP73, WWP2, XAB2, XK, XKR8, XPA, YARS1, YBEY, YBX2, YIF1A, YIF1B, YIPF1, YIPF2, YJU2, YJU2B, YPEL3, YRDC, ZBED11, ZBTB17, ZBTB42, ZBTB46, ZBTB48, ZBTB7A, ZC3HC1, ZCCHC10, ZDHHC11, ZDHHC12, ZDHHC14, ZDHHC19, ZDHHC24, ZDHHC4, ZFAND2A, ZFAND2B, ZFYVE19, ZFYVE27, ZKSCAN2, ZMAT2, ZMYND15, ZNF205, ZNF22, ZNF277, ZNF32, ZNF324, ZNF358, ZNF394, ZNF398, ZNF408, ZNF414, ZNF428, ZNF433, ZNF497, ZNF500, ZNF511, ZNF524, ZNF540, ZNF541, ZNF563, ZNF576, ZNF584, ZNF593, ZNF598, ZNF622, ZNF653, ZNF688, ZNF691, ZNF747, ZNF768, ZNF771, ZNF784, ZNF787, ZNF790, ZNF837, ZNF846, ZNHIT1, ZNHIT2, ZNRD2, ZNRF1, ZPR1, ZRSR2
Column: Table2.xlsx-Table_S2-1-Unnamed_2

Paper: PMC11649653 (part 2 of 19)
